Paper: PMC8088666
Source: Rummagene, which extracts columns of genes from supplementary tables. Genes are given as human symbols even where the study used another organism, and not in the table's order.

Column: 12711_2021_634_MOESM3_ESM.xlsx-Table_S1-Unnamed_1
Caption: Additional file 3: Table S3. Positional candidate genes within LDHH regions. Table S3 summarizes all the protein coding genes that are located within the 11 LDHH regions extended by 1 Mb on each side. Genomic coordinates refer to the sheep reference genome v3.1. When available, gene information and association with autosomal recessive disorders in mammals are reported for each protein coding gene based on the following databases: NCBI Entrez: https://www.ncbi.nlm.nih.gov/Web/Search/entrezfs.html; MGI: www.informatics.jax.org; IMPC: https://www.mousephenotype.org); OMIM: Online Mendelian Inheritance in Man (https://omim.org) and OMIA: Online Mendelian Inheritance in Animal (https://omia.org)
Genes (340): AAAS, ABHD1, ACVR1B, ACVRL1, ADARB2, ADCY3, ADCY6, ADGRF3, AGBL5, ALK, AMHR2, ANKRD33, APBA2, AQP2, AQP5, AQP6, ARID3B, ARMC10, ARNT2, ASB8, ASIC1, ASXL2, ATAD2B, ATF1, ATG101, ATP5MC2, ATRAID, ATXN7L1, BABAM2, BCL2A1, BIN2, BTG1, C1QL4, CACNB3, CAD, CALCOCO1, CBX5, CCDC146, CCDC184, CCDC33, CCNT1, CDHR3, CDS2, CELA1, CEMIP, CEP83, CFAP161, CGREF1, CHGB, CIB4, CIMAP1C, CIMIP2C, CLIP4, CLK3, COL2A1, COMMD4, COPZ1, COX14, COX5A, CPE, CPLX3, CRADD, CRLS1, CSK, CSPG4, CTXND1, CYP11A1, CYP1A1, CYP1A2, DAZAP2, DDX23, DIP2B, DIP2C, DNAJC22, DNAJC27, DNAJC5G, DNMT3A, DPYSL5, DRC1, DRC2, EDC3, EEA1, EFCAB10, EFR3B, EIF2B4, EIF4B, EMILIN1, ENTREP2, ESPL1, FAH, FAIM2, FAM185A, FAM186A, FAM186B, FAM219B, FAN1, FBXL13, FERMT1, FGD6, FGL2, FKBP11, FKBP1B, FMNL3, FNDC4, FOSL2, GALNT6, GAREM2, GCKR, GPCPD1, GPD1, GPN1, GSAP, GTF3C2, GTPBP4, GTSF1, HADHA, HADHB, HIGD1C, HMG20A, HOXC10, HOXC11, HOXC12, HOXC13, HOXC4, HOXC5, HOXC6, HOXC8, HOXC9, IDI1, IFT172, IGFBP6, IL16, ISL2, ISLR, ISLR2, ITGA5, ITGB7, ITSN2, KANSL2, KCNH3, KCNK3, KHK, KIF3C, KLHL2, KLHL29, KMT2D, KMT2E, KRT1, KRT3, KRT4, KRT7, KRT71, KRT72, KRT73, KRT74, KRT75, KRT77, KRT78, KRT79, KRT8, KRT80, KRT82, KRT84, KRT85, KRTCAP3, LALBA, LARP4, LARP4B, LIMA1, LINGO1, LMAN1L, LMBR1L, LOXL1, LRRC17, LRRN4, LYLDT1, MAGI2, MAN2C1, MAP3K12, MAP9, MAPRE3, MCEE, MCRS1, MESD, METAP2, MFSD2B, MPHOSPH10, MPI, MPV17, MRPL42, MSMO1, MTMR10, MYG1, NAPEPLD, NCKAP1L, NCKAP5L, NCOA1, NDUFA12, NEIL1, NFE2, NOVA1, NPFF, NPY2R, NR2C1, NR4A1, NRBP1, NRG4, OR10AD1, OR5BS1, ORC5, OST4, OTOF, PCARE, PCBP2, PCNA, PCSK6, PDE1B, PEAK1, PFKM, PFKP, PFN4, PHTF2, PITRM1, PLB1, PLEKHG7, PLXNC1, PML, PMPCB, POMC, POU6F1, PPCDC, PPM1G, PPP1CB, PPP1R1A, PREB, PRKAG1, PRMT2IP, PRND, PRNP, PROKR2, PRPF40B, PRR13, PSMC2, PSTPIP1, PTPN12, PTPN9, PTRHD1, PUS7, RAB10, RACGAP1, RARG, RASSF2, RBKS, RBM46, RCN2, RELN, RHEBL1, RINT1, RND1, RSBN1L, SCAMP5, SCAPER, SCN8A, SELENOI, SEMA7A, SENP1, SF3B6, SHLD1, SIN3A, SLC23A2, SLC26A5, SLC30A3, SLC35F6, SLC4A1AP, SLC4A8, SLC5A6, SLC61A1, SMAGP, SMARCD1, SNRPA1, SNUPN, SNX17, SNX33, SOAT2, SOCS2, SP1, SPATA31H1, SPDYA, SPMIP11, SPRYD3, SRPK2, STARD5, STOML1, STRA6, STXBP6, SUPT7L, SYPL1, TARBP2, TARS3, TCF23, TFCP2, TJP1, TLL1, TLNRD1, TM2D3, TMBIM6, TMC3, TMCC3, TMDD1, TMEM192, TMEM214, TMEM230, TMEM266, TMEM60, TMPRSS12, TNS2, TOGARAM2, TP53I3, TRMT6, TRMT61B, TROAP, TRPM1, TSPAN3, TUBA1B, UBL7, UBXN2A, UCN, ULK3, USP44, VEZT, WDCP, WDR37, WDR43, WNT1, ZMYND11, ZNF385A, ZNF512, ZNF513, ZNF641, ZNF740
